Paper: PMC4267246
Gene lists read by software from the paper's tables and supplementary files (Rummagene). Names were converted to human gene symbols, whatever the organism studied; row order is not kept.

Column: supp_jem.20140317_JEM_20140317R_TableS1.xlsx-CrevsGFP_full_p0_05_fold_0_9_se-ID2
Caption: Supplemental Material
Genes (166): ACTB ADCY2 ADSS2 AHNAK AKAP12 ANKS1A ASAH1 ATF4 ATG7 ATP6AP2 BACH1 BCL2L1 BDNF BMI1 BNIP2 C1QTNF1 C1S CALU CAVIN1 CBX3 CCN1 CDC20 CDKN2A CHD1 CISH CNEP1R1 COL3A1 COP1 COQ10B CSDE1 CSNK1D CTCFL CXCL14 CYB5R3 DARS1 DCXR DDX21 DLC1 DNAJB6 EEF1A2 EEF1E1 EFR3A EHD1 EIF4A2 EIF5 EP300 ESPN EZH2 FUS GADD45A GCC2 GGA1 GKAP1 GNL3 GOLIM4 GPNMB GTF3C1 HDLBP HIF1A HNRNPA2B1 HNRNPF HNRNPH1 HNRNPK HSP90AA1 HSP90AB1 HSPA1A HSPA1B HSPA8 HSPB7 HSPD1 HTR4 IFIT3 IGF1R IGF2BP3 IL33R IMPACT ISLR ITGB1 ITPRIPL2 KLF6 KMT2E LGSN LHFPL6 LIMA1 LSG1 LSM12 LUZP1 MADD MAOB METTL3 MIA3 MOSPD1 MT1E MYLK NAB1 NASP NFE2L2 NHERF1 NRN1 NUBP1 OCIAD2 OLA1 PABPC1 PCGF6 PCNP PCSK9 PDLIM5 PDZD8 PELI1 PLEKHG2 PMP22 PRG4 PSMD2 RAB6A RBBP7 RBM3 RFX2 RGS12 ROCK2 RPAP1 RRM2 RSRC1 RSRC2 RTN4 SARAF SCLY SDCBP SGK1 SGMS1 SHC1 SIRT1 SLC23A3 SLC29A1 SLC4A2 SLC4A4 SMTN SNX2 SPEN SRSF5 SUMO1 SWAP70 TARDBP TBC1D20 TFIP11 THBS1 TMEM45A TNFRSF10B TPM3 TPM4 TRA2B TRMT10C TSC22D1 TTC33 TUBB2B UBA3 UBE2G1 USP1 USP37 USP48 VGLL3 VMP1 WDR45B YPEL5 ZBTB38 ZC3H13 ZSWIM6
